Paper: PMC7611072
Gene lists read by software from the paper's tables and supplementary files (Rummagene). Names were converted to human gene symbols, whatever the organism studied; row order is not kept.

Column: EMS123220-supplement-Supplementary_Data_4.xlsx-Ingenuity_WAT-Upstream_Regulator
Caption: (IPA) software (QIAGEN) with default settings, and the full results can be found in **Supplementary Data 4**
Genes (1236): ABCA1, ABCB6, ABCD1, ABCD2, ABLIM1, ABLIM2, ABLIM3, ACE2, ACKR3, ACOX1, ACSL4, ACSS1, ACSS2, ACTA2, ACTG1, ACTL6A, ACTN4, ACVR1C, ACVRL1, ADAM21, ADGRG1, ADIPOQ, ADM2, ADORA2A, ADORA2B, ADRM1, AEBP1, AFM, AGPAT1, AGT, AGTR1, AHI1, AHR, AIF1, AJUBA, AKAP12, AKT1, AKT2, AKT3, ALB, ALDH1A1, ALDH1A2, ALDH2, ALKBH5, ALOX15B, ALYREF, AMER1, ANG, ANGPT1, ANGPT2, ANGPTL6, ANLN, ANO1, AP3B1, APAF1, APBB1, APC, APOA1, APOC3, APOE, APP, AR, ARHGAP31, ARID1A, ARID5B, ARMC10, ARNT, ARNT2, ARRB1, ARRB2, ASAH1, ASB11, ASGR1, ASH2L, ASXL1, ASXL2, ATF2, ATF4, ATF6B, ATF7, ATG4B, ATG5, ATG7, ATG9B, ATIC, ATM, ATN1, ATP2A1, ATP2A2, ATP2B2, ATP5IF1, ATP6V0A2, ATP7A, ATP8A2, AURKB, AVP, AXL, B4GALT5, BACH1, BAG6, BARX2, BBS1, BCAP31, BCAR1, BCL2, BCL2A1, BCL2L12, BCL6, BCL6B, BCLAF1, BDKRB2, BDNF, BEX2, BLACAT1, BMAL1, BMI1, BMP2, BMP4, BMP6, BMP7, BNIP3, BPIFB1, BRAF, BRCA1, BRCA2, BRCC3, BRD2, BRD4, BRD7, BSCL2, BSG, BTK, BTRC, CA2, CA4, CAB39L, CABLES1, CALCA, CALCOCO1, CALR, CAPN2, CASP3, CASS4, CAV1, CAV3, CAVIN2, CBX1, CCAR1, CCAR2, CCDC3, CCDC62, CCDC8, CCDC80, CCDC88C, CCL18, CCL5, CCN1, CCN2, CCND1, CCNDBP1, CCNI, CCNQ, CCR5, CCR9, CD177, CD24, CD300LF, CD38, CD40LG, CD44, CD5, CD53, CDC14B, CDC25B, CDH1, CDH11, CDH2, CDK11A, CDK14, CDK19, CDK20, CDK4, CDK9, CDKN1B, CDKN2A, CDON, CDT1, CEBPA, CEBPB, CEBPD, CEBPG, CERS5, CERS6, CFB, CGA, CHADL, CHCHD5, CHD7, CHI3L1, CHMP4B, CHP1, CHRNA5, CHUK, CIC, CIDEC, CIP2A, CITED2, CITED4, CLCA2, CLDN2, CLK1, CLK4, CLOCK, CLPP, CLTC, CLU, CNGA2, CNGA3, CNGB3, CNR1, COL10A1, COL18A1, COL4A2, COL4A3, COLQ, COMMD1, COX7A2, CPEB2, CPT1B, CRBN, CREB1, CREB3, CREBBP, CREM, CRP, CRTC3, CRY1, CRY2, CSE1L, CSF1, CSF2, CSF3, CST5, CTBP1, CTH, CTNNB1, CTNNBIP1, CTNS, CTSG, CTSS, CUL2, CUL5, CUL9, CX3CL1, CXCL12, CXXC1, CYB5R4, CYBA, CYFIP2, CYP19A1, CYP2E1, CYP4A11, CYP51A1, CYTL1, DAG1, DAPK3, DBP, DCLK1, DCN, DDB2, DDIT3, DDR1, DDR2, DDX17, DDX25, DDX5, DDX6, DEAF1, DGAT1, DGCR8, DGKA, DHX8, DIAPH3, DIXDC1, DLC1, DLL4, DMP1, DMPK, DNAJA3, DNAJA4, DNAJB2, DNASE1L3, DNER, DNMT3A, DNTTIP1, DOCK2, DOK3, DPH1, DPH5, DRD2, DSP, DST, DTX1, DUSP1, DUSP11, DYNLRB1, DYSF, E2F1, E2F5, E4F1, EBF1, EBF4, ECSIT, EDEM1, EEFSEC, EFEMP1, EGF, EGFL7, EGFLAM, EGFR, EGLN2, EGR1, EGR2, EHD1, EHD4, EHF, EHHADH, EHMT1, EIF2A, EIF2AK2, EIF2AK3, EIF2AK4, EIF2B2, EIF3A, EIF3E, EIF4E, EIF4H, ELK1, ELOB, ENG, EP300, EPAS1, EPHB1, EPO, EPSTI1, ERBB2, ERBB3, ERBIN, ERG, ERN1, ERN2, ERVW-1, ESR1, ESR2, ESRRA, ESRRB, ESRRG, ESX1, ETV6, EXOC5, EXOC7, EXT1, EXT2, EZH2, EZR, F2, F3, FAAH, FABP5, FAS, FBN1, FBXO31, FBXO4, FBXW7, FCRL4, FFAR3, FGF1, FGF12, FGF13, FGF16, FGF2, FGF21, FGF4, FGFR1, FGFR4, FH, FHIT, FHL2, FHOD1, FILIP1, FKBP4, FKBPL, FKRP, FLCN, FLNA, FLT1, FMN2, FN1, FOS, FOSB, FOXA2, FOXC1, FOXC2, FOXD3, FOXG1, FOXL2, FOXO1, FOXO3, FOXO4, FOXP3, FURIN, FUS, FXYD1, FZR1, GADD45B, GADD45GIP1, GAS2L3, GAST, GATA1, GATA2, GATA3, GATA6, GBP2, GCG, GDF10, GDF2, GFI1, GIT1, GJA1, GJA8, GLI1, GLIS2, GNA12, GNA14, GNA15, GNAI2, GNAQ, GNB1, GNB2, GNE, GON4L, GPER1, GPI, GPR132, GPR37, GPS2, GPSM1, GPX1, GRB10, GREM1, GRIA3, GSDMB, GSR, GTF2H2, GTPBP4, H1-6, H6PD, HAS2, HBEGF, HCRT, HDAC1, HDAC10, HDAC2, HDAC3, HDAC5, HDAC6, HDAC9, HELZ2, HEXIM1, HGF, HIF1A, HIF3A, HIPK1, HIPK2, HK2, HLA-A, HLF, HMGA1, HMOX1, HNF4A, HNRNPF, HNRNPH1, HOXA10, HOXA4, HOXA9, HOXB8, HOXC9, HOXD3, HRAS, HSD11B1, HSF1, HSF2, HSF4, HTR2C, HTT, HUWE1, IARS1, ICMT, ID2, ID3, ID4, IDH3B, IFI16, IFIH1, IFNG, IGF1, IGF1R, IGF2, IGFALS, IGFBP1, IGFBP4, IGFBP5, IKBKB, IKBKG, IKZF1, IL10RA, IL13, IL15, IL17A, IL1A, IL1B, IL2, IL3, IL33, IL4, IL5, ILK, ILKAP, ING3, INHBE, INS, INSIG1, INSR, IPMK, IPO5, IQCB1, IRAK4, IRS1, IRS2, ITGA9, ITGB1, ITGB1BP1, ITGB8, ITIH5, ITSN1, JADE1, JAG1, JMJD6, JUN, JUNB, KAT2A, KAT2B, KAT6A, KAT6B, KCNA1, KCNJ11, KCNJ12, KCTD10, KDELR1, KDELR2, KDM1A, KDM3A, KDM3B, KDM5A, KDR, KIF3A, KITLG, KLF1, KLF11, KLF15, KLF2, KLF3, KLF4, KLF5, KLF6, KLF9, KLHL5, KLK4, KMT2D, KNG1, KPNA2, KRAS, KREMEN1, KREMEN2, KRT3, L1CAM, LAMA2, LAMA4, LAMB1, LAMB2, LARGE1, LASP1NB, LBP, LCAT, LCK, LDB1, LDLR, LEF1, LEP, LEPR, LGALS12, LGALS3, LGR4, LIPE, LMNA, LMNB1, LMO2, LMX1A, LONP1, LOX, LOXL2, LPIN1, LPL, LPXN, LRP1, LRP6, LRPAP1, LRRC32, LRRK2, LUM, LY6E, LY9, MACROD1, MACROH2A1, MAFB, MAP2K1, MAP2K6, MAP3K14, MAP3K21, MAP3K8, MAP4, MAP4K4, MAPK1, MAPK14, MAPK3, MAPK7, MAPK8, MAPK9, MAPKAP1, MAPT, MARK1, MAS1, MAT1A, MAX, MCF2L, MCL1, MDGA2, MDK, MDM2, MECOM, MECP2, MED1, MED13, MED15, MED16, MED28, MEF2A, MEF2D, MEN1, MEOX2, MESP1, MESP2, MEX3A, MEX3C, MICU1, MITF, MKKS, MKNK1, MLLT3, MLXIP, MLXIPL, MLYCD, MMP12, MMP14, MMP2, MMP9, MNT, MPZ, MRE11, MRGPRX2, MRTFA, MRTFB, MSGN1, MSI2, MSR1, MST1, MST1R, MSTN, MT-ND2, MTF1, MTOR, MTPN, MUC1, MUC4, MXD1, MYB, MYBL2, MYC, MYCBP2, MYCN, MYL11, MYL9, MYOC, MYOD1, MZF1, N4BP1, NAB2, NASP, NCEH1, NCF1, NCK1, NCKAP1L, NCOA1, NCOA2, NCOR1, NCOR2, NDUFA13, NEDD9, NEK7, NELFB, NET1, NFAT5, NFATC2, NFATC3, NFE2L1, NFE2L2, NFIX, NFKB1, NFKBIA, NFKBIB, NFYA, NFYB, NFYC, NGLY1, NKX2-1, NLRP3, NLRX1, NOCT, NODAL, NOS2, NOTCH1, NOTCH3, NOTCH4, NOX4, NPAS2, NPPB, NPR1, NPY, NQO2, NR1D1, NR1D2, NR1H2, NR1H3, NR1H4, NR2C2, NR2E1, NR3C1, NR3C2, NR4A1, NR4A3, NR6A1, NRAS, NREP, NRG1, NRG2, NRIP1, NSD3, NSUN6, NTRK2, NUAK1, NUMBL, NUP107, NUP133, NUP62, NUPR1, NXF3, OBSCN, OGA, OMA1, ONECUT1, OSBPL8, OSM, OTUD6A, OTUD7B, OVGP1, P2RY2, PADI4, PAK1, PAK2, PARPBP, PARVA, PAX3, PAX5, PDCD10, PDCD4, PDE5A, PDE6B, PDK1, PDLIM2, PDX1, PELP1, PER1, PER2, PF4, PFKP, PFN1, PGF, PGR, PHF10, PHIP, PI3, PI4K2A, PIAS3, PIERCE1, PIK3CA, PIK3CD, PIK3R1, PINK1, PITX2, PIWIL2, PKD2, PKM, PKN1, PKNOX2, PLA2G6, PLA2R1, PLAC1, PLAG1, PLAGL1, PLAU, PLAUR, PLCD1, PLG, PLIN1, PLIN5, PLXND1, PML, PMP22, PMS2, PNRC2, POR, POU2F1, POU5F1, PPARA, PPARD, PPARG, PPARGC1A, PPARGC1B, PPIA, PPIF, PPP1R13L, PPP1R14B, PPP1R15A, PPP1R15B, PPP2R2D, PPP3CA, PRCC, PRCP, PRDM14, PRELID1, PRKAA1, PRKAA2, PRKAG3, PRKAR1A, PRKCG, PRKCZ, PRKDC, PRKG1, PRL, PRMT1, PRMT5, PRNP, PROC, PROM1, PRPF19, PRSS1, PSAP, PSEN1, PSG1, PSMB10, PSMB8, PSMB9, PTCRA, PTEN, PTGDS, PTGER2, PTH, PTOV1, PTP4A1, PTP4A3, PTPN11, PTPN3, PTPN6, PTPRF, PTPRG, PTPRR, PTPRU, PTTG1, PTX3, PYCARD, PYY, QRFP, RAB1B, RAC1, RAC3, RAD21, RAE1, RAF1, RAPSN, RARRES1, RASGRF1, RASSF3, RASSF6, RB1, RB1CC1, RBL2, RBM24, RBM5, RBP1, RBPJ, REL, RELA, REM2, RET, RFC1, RGCC, RGL1, RGS11, RGS2, RGS7, RGS9, RHEB, RHO, RHOA, RHOC, RICTOR, RIPK2, RLIM, RNASEH2B, RND2, RND3, RNF11, RNF111, RNF125, RNF149, RNF207, RNF43, RNMT, ROCK1, ROCK2, ROR2, RORA, RPL11, RPL22, RPLP0, RPRD1B, RPS4Y1, RPS6KA5, RUNX1, RUNX2, RUNX3, RUVBL1, RUVBL2, RXFP2, RXRA, RXRG, RYR1, S100A3, S100A8, S100A9, S1PR2, SAMD4A, SAP30, SART1, SATB1, SCAP, SCML2, SCO2, SCUBE3, SEL1L, SELENOS, SELP, SELPLG, SENP1, SENP5, SENP7, SEPTIN9, SERPINB5, SERPINF1, SERPINH1, SERTAD1, SETBP1, SETX, SFN, SFTPA1, SGCB, SGCD, SGF29, SGPP2, SGTA, SH3TC2, SIN3A, SIPA1, SIRT1, SIRT2, SKIL, SLC13A1, SLC16A3, SLC27A2, SLC29A1, SLC2A12, SLC37A4, SLK, SMAD1, SMAD2, SMAD3, SMAD4, SMAD6, SMAD7, SMARCA4, SMARCA5, SMC3, SMPD1, SMPD3, SMYD1, SNAI1, SNAI2, SNCA, SNF8, SNRPD1, SNRPN, SNW1, SOCS1, SOCS2, SOCS3, SORL1, SOST, SOX17, SOX2, SOX4, SOX9, SP1, SP100, SP110, SP2, SP3, SP4, SPAG9, SPARC, SPDEF, SPHK1, SPP1, SPRY1, SPRY2, SPRY4, SPZ1, SQSTM1, SRA1, SRC, SREBF1, SREBF2, SRF, SRSF1, SRSF2, ST6GAL1, STAT3, STAT4, STAT5A, STAT5B, STAT6, STEAP3, STK11, STRA6, STS, STUB1, STXBP3, STXBP4, SUB1, SUMO2, SUMO3, SYP, SYVN1, TAB2, TAF4, TAF4B, TAF7L, TAL1, TAPBP, TBP, TBX2, TBX3, TBXAS1, TCF12, TCF4, TCF7L2, TCHH, TCOF1, TDRD9, TEAD2, TEAD3, TEAD4, TEK, TERF2IP, TET2, TET3, TFAM, TFAP2A, TFAP2C, TFCP2L1, TFPI, TFRC, TGFB1, TGFB2, TGFB3, TGFBR1, TGFBR2, TGM2, THBD, THOC5, THRA, THRAP3, THRB, THSD4, THY1, TIAM2, TICAM1, TIMELESS, TIMP2, TLE3, TLN2, TM7SF2, TMBIM1, TMEM139, TNF, TNFAIP6, TNFRSF18, TNFRSF8, TNFSF11, TNFSF13B, TNKS, TOB2, TOP1, TP53, TP63, TP73, TPH2, TPR, TRAF4, TRAP1, TRIB1, TRIB3, TRIM72, TRNAU1AP, TRPC1, TRPV2, TSC1, TSC2, TSPAN10, TSPAN14, TSPAN15, TSPAN17, TSPAN5, TUBB1, TUG1, TWIST1, TWIST2, TXN, TYROBP, UACA, UBA1, UBA3, UBD, UBE2E1, UBE2I, UBE2K, UCP1, UGT8, UHRF2, URGCP, USE1, USP2, USP28, USP29, USP37, USP49, VCAM1, VCAN, VCP, VDR, VEGFA, VEGFB, VENTX, VEZF1, VHL, VIM, VIP, VPS18, VPS4B, WAC, WFS1, WNT16, WNT3, WNT3A, WNT4, WNT7B, WT1, XBP1, XDH, YAP1, YBX1, YWHAQ, ZBP1, ZBTB16, ZBTB2, ZBTB5, ZBTB7A, ZBTB7B, ZBTB7C, ZBTB8A, ZEB1, ZEB2, ZFAT, ZIC1, ZIC2, ZMIZ1, ZMPSTE24, ZMYND10, ZNF197, ZNF326, ZNF423, ZNF451, ZNF652, ZNF746, ZNRF3, ZSCAN21, ZYX

Column: EMS123220-supplement-Supplementary_Data_4.xlsx-Ingenuity_Lung-Upstream_Regulator
Caption: (IPA) software (QIAGEN) with default settings, and the full results can be found in **Supplementary Data 4**
Genes (1400): AATF, ABCA1, ABCA2, ABCB4, ABCB6, ABL2, ACKR3, ACO1, ACOX1, ACSL4, ACTN4, ACVR1B, ACVR1C, ACVR2B, ACVRL1, ADAM12, ADAMTS9, ADCYAP1, ADGRG1, ADORA2A, ADRA1A, ADRA1B, ADRA1D, ADRB1, AFP, AGT, AGTR1, AGXT, AHI1, AHR, AHRR, AIF1, AIMP2, AJUBA, AKNA, AKT1, ALB, ALDH1A2, ALG10, ALG5, ALG6, ALG8, ALKBH5, ALOX15B, ALX1, ANGPT2, ANK2, ANKRD12, ANLN, ANTXR1, AP4E1, APBA1, APBA2, APBA3, APC, APLN, APOA1, APOE, APP, AQP1, AR, ARCN1, ARF3, ARFRP1, ARHGAP21, ARHGAP31, ARHGDIB, ARL6IP5, ARMC10, ARNT, ARSA, ASB11, ASB9, ASH1L, ASIC1, ATF3, ATF4, ATF6, ATF7, ATIC, ATM, ATN1, ATOX1, ATP6AP2, ATP6V0C, ATP7A, ATP7B, ATP9A, ATXN3, ATXN7, B4GALT6, BACE2, BAG3, BAZ1A, BBS1, BCAN, BCAP31, BCAR1, BCL11B, BCL2L1, BCL2L12, BCO2, BDKRB1, BDNF, BEX2, BGN, BHLHA15, BHLHE40, BIRC5, BMAL1, BMAL2, BMI1, BMP10, BMP15, BMP2, BMP4, BMP6, BMP7, BMPR1B, BMPR2, BNIP3, BNIP3L, BRAF, BRCA1, BRD2, BRD4, BRD7, BSCL2, BTG2, BTK, BTRC, C1QA, C9orf72, CA2, CABLES1, CACNA1C, CACNB2, CACNB3, CALCA, CALHM1, CALR, CAMP, CAPN2, CASK, CASR, CAV1, CAV2, CBFA2T3, CBL, CBX4, CBX5, CBX8, CCDC47, CCDC8, CCL5, CCN5, CCND1, CCNI, CCNT1, CCNT2, CCT3, CCT5, CD14, CD209, CD24, CD28, CD33, CD38, CD3E, CD4, CD40LG, CD44, CD99, CDC14A, CDC14B, CDC7, CDC73, CDCA2, CDH1, CDH11, CDH2, CDK11B, CDK19, CDK2, CDK4, CDK5, CDK7, CDKN1A, CDKN2A, CDKN2C, CDT1, CDX2, CEACAM1, CEBPA, CEBPB, CELA1, CETP, CFB, CFTR, CGA, CGGBP1, CHADL, CHD4, CHEK1, CHUK, CISH, CLCA2, CLDN6, CLK1, CLK4, CLN5, CLOCK, CLUH, CNGA2, CNMD, CNTNAP1, COL10A1, COL1A1, COL4A3, COLEC12, COLQ, COMMD1, COP1, COPS2, COPS8, COX4I1, COX7A2, CPT1B, CPT1C, CR1L, CRB2, CREB1, CREB3, CREBBP, CREBZF, CREM, CRTAP, CRY1, CRY2, CSF1, CSF2, CSF3, CSN1S1, CST5, CTBP1, CTDSP1, CTDSPL, CTDSPL2, CTF1, CTLA4, CTNNA1, CTNNAL1, CTNNB1, CTNS, CTSB, CTSD, CTSG, CUL3, CUL4B, CUL5, CUL9, CX3CL1, CXCL10, CXCL12, CXXC1, CYBA, CYP1A1, CYP1A2, CYP1B1, CYP51A1, DACH1, DAG1, DBP, DCAF1, DCN, DDB2, DDIT3, DDR2, DDT, DDX24, DDX25, DECR1, DEPDC1, DHX8, DIAPH3, DICER1, DIO2, DIO3, DIRAS3, DIXDC1, DLC1, DLL4, DMD, DNAJC14, DNAJC24, DNASE1L3, DNASE2, DNM1, DNMT1, DNMT3A, DNMT3B, DOCK8, DOK1, DOT1L, DPH1, DPH2, DPY30, DPYSL3, DRP2, DSCAM, DSCAML1, DSP, DST, DUSP1, DUSP2, DVL1, DYNC1H1, DYRK1B, DYRK2, DYSF, EAF1, EBF1, EBF4, ECD, ECE1, ECE2, EDN1, EDNRA, EFNA2, EFNA3, EFNA4, EFNA5, EFNB2, EGF, EGFR, EGLN1, EGR1, EGR2, EGR3, EHF, EHHADH, EHMT1, EID2, EIF2AK3, EIF2B2, EIF3E, EIF4A1, EIF4E2, EIF4EBP1, EIF4EBP2, EIF4G2, ELAC2, ELANE, ELF1, ELF3, ELF4, ELK3, ELN, ELOVL5, ELP1, EMC2, EMC6, ENG, ENTPD7, EP300, EP400, EPAS1, EPHB6, EPHX2, EPS15, ERBB2, ERBB3, ERBIN, ERG, ERMN, ERN1, ESR1, ESR2, ESRRA, ESRRB, ETF1, ETS1, ETS2, ETV1, ETV2, ETV4, ETV5, EZH2, EZR, F2, F2R, F2RL1, FA2H, FAIM, FAS, FASN, FBXL12, FBXL2, FBXL20, FBXO32, FBXW7, FBXW8, FFAR1, FFAR3, FGF1, FGF10, FGF19, FGF2, FGF21, FGF4, FGF9, FGFR3, FHIT, FHL2, FHOD1, FICD, FKBPL, FLT1, FN1, FOLR1, FOS, FOSL1, FOXA1, FOXA2, FOXF1, FOXF2, FOXG1, FOXO1, FOXO3, FOXO4, FOXP2, FOXP4, FRMD6, FRS2, FURIN, FUT8, FXYD1, GABBR2, GAS2L3, GAST, GATA1, GATA2, GATA3, GATA4, GATA6, GATAD2B, GCG, GDF1, GDF2, GDF9, GFAP, GFI1, GGA2, GJA8, GJB1, GJC2, GJD2, GLI1, GLIS2, GLRX3, GLUD1, GMNN, GNA12, GNA13, GNA14, GNA15, GNAQ, GNE, GNL3, GNL3L, GPC1, GPER1, GPI, GPR132, GPR87, GPS2, GPX8, GREM1, GRIN3A, GRN, GSAP, GSDMB, GSK3B, GSR, GTF2I, GUSB, H1-2, H1-6, H2BC3, HAND1, HAND2, HBEGF, HBP1, HCRT, HDAC2, HDAC4, HDAC6, HDAC8, HES3, HEY2, HGF, HIC1, HIF1A, HIF3A, HIPK1, HLF, HM13, HMG20A, HMGA1, HMGB1, HNF1B, HNF4A, HNRNPA1, HNRNPA2B1, HNRNPK, HOXA10, HOXA7, HOXA9, HOXB3, HOXB4, HOXC6, HOXD10, HOXD4, HPSE, HRAS, HRG, HRH3, HS6ST1, HSD11B1, HSD17B10, HSD17B13, HSD17B4, HSF1, HSPA5, HSPA6, HSPA9, HTR2B, HTT, HUS1, HUWE1, ICAM1, ID1, ID2, ID3, ID4, IDE, IDH3B, IDO2, IFIH1, IFNAR1, IFNB1, IFNG, IGF1, IGF2, IGF2BP2, IGF2R, IGFBP1, IKBKB, IKBKG, IKZF1, IL10RA, IL12RB2, IL13, IL13RA2, IL15, IL16, IL1A, IL1B, IL1R1, IL2, IL2RG, IL3, IL33, IL4, IL5, IL6, IL6R, ILK, IMPACT, ING3, ING5, INHA, INHBA, INHBB, INS, INSIG1, INSR, IPMK, IQCB1, IRAK3, IRAK4, IREB2, IRF2, IRF3, IRF4, IRF5, IRS1, IRS2, ITCH, ITGA3, ITGA6, ITGA9, ITGAV, ITGB1, ITGB1BP1, ITGB6, ITK, ITM2B, ITM2C, JADE1, JAG1, JAK1, JMJD1C, JUN, JUNB, KAT5, KCNE3, KDELR1, KDM1A, KDM3A, KDM4B, KDM5B, KDM6B, KDM8, KHDRBS2, KITLG, KLC1, KLF10, KLF11, KLF15, KLF17, KLF2, KLF3, KLF4, KLF5, KLF6, KLK4, KMT2D, KRAS, KRT18, L2HGDH, L3MBTL1, LAMB2, LAMC1, LATS2, LCAT, LCK, LCMT1, LCN2, LCOR, LDB1, LDLR, LEF1, LEFTY2, LEP, LEPR, LGALS3, LGALS3BP, LGI1, LIN7A, LIN7B, LIPE, LMNA, LMNB1, LMO2, LNX2, LOXL1, LOXL2, LPAR1, LPIN1, LPIN2, LRP1B, LRP6, LRPAP1, LRRC26, LRRC32, LTBP4, LUC7L3, MACROH2A1, MADD, MAGEA11, MAGEA4, MAN2C1, MAP2K1, MAP2K2, MAP2K3, MAP2K5, MAP2K7, MAP3K1, MAP3K21, MAP3K3, MAP3K8, MAP4, MAP4K4, MAPK1, MAPK10, MAPK14, MAPK3, MAPK7, MAPK8, MAPK8IP3, MAPK9, MAPKAP1, MAPKAPK2, MAPKAPK3, MAPT, MARCHF2, MARCHF4, MARCHF9, MARK1, MARK4, MASTL, MAT1A, MAX, MAZ, MBD2, MCAM, MCM2, MCM3, MECOM, MECP2, MED1, MED15, MED16, MED17, MED21, MED7, MEF2A, MEF2C, MEF2D, MEIS1, MEN1, MEOX2, MET, MGAT3, MGAT4C, MIA, MIB1, MICU1, MID1, MITF, MKNK1, MLIP, MLXIP, MMP1, MMP12, MMP14, MMP2, MMP3, MNAT1, MOGS, MRTFB, MSI2, MSTN, MTA3, MTBP, MTF1, MTOR, MTPN, MUC1, MUC4, MXD1, MYB, MYC, MYCN, MYD88, MYH7B, MYH9, MYOC, MYOCD, MYOD1, MYT1, NAALADL2, NAB2, NAE1, NAP1L2, NAPB, NASP, NAT8, NCAM1, NCEH1, NCF1, NCOA2, NCOA3, NCOA6, NCOR1, NCSTN, NDP, NDRG1, NECAB3, NEDD9, NEFH, NEK4, NEK7, NEUROG3, NFAT5, NFATC1, NFATC2, NFATC3, NFATC4, NFE2L2, NFIA, NFIX, NFKB1, NFKBIA, NFKBID, NFYA, NFYC, NGB, NGF, NGLY1, NKX2-1, NKX2-3, NOD2, NOS2, NOSTRIN, NOTCH1, NOTCH3, NOX4, NOX5, NPAS2, NPC1, NPFF, NPPB, NPR1, NR0B2, NR1D1, NR1D2, NR1H2, NR1H3, NR1H4, NR1I2, NR1I3, NR3C1, NR3C2, NR4A1, NR5A1, NRAS, NREP, NRG1, NRG2, NRG4, NRIP1, NRXN1, NSA2, NSD1, NT5E, NTRK2, NUBP1, NUMBL, NUPR1, NXF3, OBP2B, OGA, OMA1, ONECUT1, OPN4, ORC1, ORC2, OSBP, OSBPL8, OSM, OSMR, OVGP1, P2RY2, PACS2, PADI2, PAFAH2, PAK1, PAK3, PARP1, PARP9, PARPBP, PAWR, PAX3, PAX5, PBX1, PCBP4, PCGF2, PCLAF, PCNA, PCSK6, PCYT1A, PDCD10, PDCD4, PDE1A, PDE3A, PDE5A, PDGFD, PDLIM2, PDPK1, PDX1, PDZK1IP1, PEG3, PER1, PER2, PEX14, PEX5L, PF4, PFKP, PGK1, PGR, PGS1, PHF21A, PHF8, PIAS2, PIAS3, PICALM, PIGR, PIK3CA, PIK3R1, PIN1, PINK1, PISD, PITX2, PIWIL1, PIWIL4, PJA1, PKM, PKNOX1, PKP2, PLA2G2F, PLA2G5, PLAA, PLAG1, PLAGL1, PLAT, PLAUR, PLCB1, PLCD1, PLD1, PLEKHA1, PLEKHA2, PLG, PLK1, PLK2, PLK4, PLN, PLSCR1, PLXND1, PMCH, PML, PMP22, PNN, PNPLA2, POLDIP3, POLR2A, POR, POSTN, POU2F1, POU5F1, PPARA, PPARD, PPARG, PPARGC1A, PPARGC1B, PPBP, PPIA, PPIF, PPP1CB, PPP1R13B, PPP1R15B, PPP1R3G, PPP1R9A, PPP2R5E, PPP3CA, PPP3R1, PPP5C, PPRC1, PRAME, PRC1, PRCP, PRDM1, PRDM14, PREB, PRKAA1, PRKAA2, PRKACB, PRKAG3, PRKAR1A, PRKCA, PRKCB, PRKCD, PRKCE, PRKCSH, PRKDC, PRKG1, PRKG2, PRL, PRMT1, PROK1, PROM1, PRPH2, PRSS1, PRSS2, PSG1, PSMB10, PSMB11, PSMD9, PTCRA, PTEN, PTGDR, PTGER1, PTGS2, PTH, PTK2, PTP4A1, PTP4A3, PTPA, PTPN3, PTPRB, PTPRR, PTTG1, PURA, PUS1, QKI, QPCT, RAB4A, RAC3, RACGAP1, RAD21, RAF1, RAG1, RALA, RALY, RANBP2, RANBP9, RARA, RARB, RARG, RARRES1, RASSF1, RASSF8, RB1, RB1CC1, RBM17, RBM3, RBMS3, RBP4, RBPJ, RC3H1, RCAN1, RCE1, RELA, RELN, REN, RER1, RET, RFNG, RFX1, RGCC, RGS2, RGS4, RHBDF1, RHBDF2, RHO, RHOH, RHOJ, RIN1, RIPK2, RLIM, RNF126, RNF43, ROCK1, ROR1, ROR2, RORA, RORC, RPL22, RPS15, RPS4Y1, RPS6KA5, RPSA, RPTOR, RRP1B, RSPO3, RSU1, RTKN, RTN1, RTN2, RTN3, RTN4, RTN4R, RUNX1, RUNX3, RXFP2, RXRA, RXRB, S100A4, S100A7, S100A8, S100A9, S100P, SALL1, SALL2, SAP30, SASH1, SATB1, SAV1, SBDS, SCAP, SCARA3, SCARA5, SCD, SCML2, SCUBE3, SCX, SDC2, SDCBP, SEC22B, SEC63, SEL1L, SELP, SEMA4A, SERPINB5, SERPINF1, SERTAD2, SESN2, SETD2, SETX, SFN, SFRP1, SFTPA1, SFTPA2, SGF29, SH3GLB2, SH3KBP1, SH3TC2, SHC3, SHH, SIGLEC7, SIGLEC9, SIN3A, SIRT1, SIRT2, SIRT6, SLC13A1, SLC26A1, SLC27A2, SLC2A12, SLC30A9, SLC39A14, SLC40A1, SLC7A5, SLC9A1, SLC9A6, SLK, SLPI, SMAD1, SMAD2, SMAD3, SMAD4, SMAD5, SMAD6, SMAD7, SMARCA4, SMARCB1, SMC1A, SNAI1, SNAI2, SNCA, SNF8, SNRPA, SNRPD1, SNRPE, SNTB1, SOAT1, SOD1, SOD2, SORCS1, SORL1, SOST, SOX1, SOX2, SOX3, SOX4, SOX9, SP1, SP100, SP110, SP2, SP3, SPAG9, SPARC, SPDEF, SPHK1, SPON1, SPP1, SPRY1, SPTAN1, SPZ1, SQSTM1, SRC, SREBF1, SREBF2, SRF, SRI, SRSF2, SSBP2, SSPN, SSRP1, ST6GAL1, STARD3, STAT2, STAT3, STAT4, STAT6, STEAP3, STK11, STMN2, STRN, STS, STX12, STXBP3, SUMO3, SUPT16H, SUPT4H1, SUZ12, SYNJ1, SYTL4, SYVN1, TAF4, TAF4B, TAF7L, TAL1, TBP, TBX2, TBX5, TBXAS1, TCF12, TCF3, TCF4, TCF7, TCF7L2, TCHP, TCP1, TEAD1, TEAD2, TEAD3, TEAD4, TEF, TERF2, TERT, TET2, TET3, TFAP2A, TFAP2C, TFAP4, TFB1M, TFCP2L1, TFF1, TFRC, TGFA, TGFB1, TGFB1I1, TGFB2, TGFB3, TGFBR1, TGFBR2, TGFBR3, TGS1, THAP1, THEM4, THOC1, THRA, THRB, THY1, TIA1, TIAM2, TICAM1, TIMELESS, TIMP1, TIMP2, TIMP3, TJP1, TLE1, TLL1, TLN2, TLR2, TLR3, TLR4, TLR7, TLR9, TM7SF2, TMEM123, TMEM184A, TNC, TNF, TNFRSF11A, TNFRSF1A, TNFSF11, TNFSF13B, TNNT2, TNRC6A, TOM1, TOP1, TOPBP1, TOX2, TP53, TP63, TP73, TPM3, TRADD, TRB, TRG, TRIB1, TRIM16, TRIM24, TRIM29, TRIP11, TRPC4AP, TRPM2, TRPM8, TSC2, TSPYL2, TSPYL5, TTC39B, TWIST1, TWIST2, TXNIP, TXNRD1, TYROBP, TYSND1, UBB, UBE2D1, UBE2E1, UBP1, UBQLN2, UCHL1, UCN, UPF3B, USF1, USF2, USP22, USP24, USP42, USP49, USP7, UTRN, UXT, VAV1, VAV3, VCAN, VCP, VDR, VEGFA, VEGFB, VHL, VLDLR, VRK2, WDR83OS, WNK3, WNT16, WNT3, WNT3A, WNT4, WT1, XBP1, XRCC5, YAP1, YBX1, YIPF6, YY1, ZBTB16, ZBTB20, ZBTB33, ZBTB48, ZBTB49, ZBTB5, ZBTB7C, ZBTB8A, ZDHHC21, ZDHHC5, ZDHHC7, ZEB1, ZEB2, ZFP36, ZFP36L1, ZFPM1, ZFYVE16, ZMPSTE24, ZMYND10, ZNF100, ZNF148, ZNF202, ZNF217, ZNF224, ZNF254, ZNF423, ZNF429, ZNF43, ZNF431, ZNF451, ZNF528, ZNF536, ZNF652, ZNF665, ZNF708, ZNF85, ZNF91
